Paper: PMC12830772
Source: Rummagene, which extracts columns of genes from supplementary tables. Genes are given as human symbols even where the study used another organism, and not in the table's order.

Column: 41598_2025_Article_33075.nxml-Table_1-Gene
Genes (9): BGLAP, DKK1, DKK2, FBXW11, GAPDH, HBP1, RUNX2, SFRP1, SPP1
